Paper: PMC9092676
Gene lists read by software from the paper's tables and supplementary files (Rummagene). Names were converted to human gene symbols, whatever the organism studied; row order is not kept.

Column: 12864_2022_8580_MOESM1_ESM.xlsx-Table_S1-Table_S1_MS-PRGenes_by_refined_iRIGS
Caption: The study design and analysis pipeline are summarized in Fig. **1**  Additional file 1
Genes (163): ARHGEF2, CDC7, AXIN1, CD80, BATF3, RNASEH2B, MPHOSPH9, CRHR1, C3, CD28, MALT1, HDAC1, SYNJ2, PFKFB3, HIVEP2, PDE3B, OLR1, RAD54B, ATP1A1, CLMP, FADS1, CELF1, RTEL1, PKIA, ARHGAP26, MARCHF1, NFKB1, CD48, BCL6, BCL10, CD1E, TRAF6, MTOR, LGALS1, MYBL2, DEAF1, RAC2, EGR2, IQGAP1, RPL24, RASAL3, PLXNC1, CAMK2G, BCAR3, CXCR4, ANAPC1, ADCY3, IL1B, C5AR1, EOMES, ARPC3, RYBP, IL12B, RGS1, APOE, UBE2L3, COMMD1, RUNX3, CD226, ELMO1, TNFAIP3, DOCK9, FOS, ZFP36L1, PTPRK, PIM1, ESRRA, ETS1, HDAC10, RPL5, CEBPB, ATXN1, GATA3, ZNF862, HOXA13, DAB2, ACACA, PRDM16, MAP2K2, NLRC5, ANP32B, PTGER2, CD40, ACSBG1, UCHL1, SATB1, MAP3K1, RND3, GRB2, KAT2A, MECOM, PIK3CG, CAMTA1, PLCG1, KMT2A, MAML2, IKZF1, RELA, ALCAM, IDE, SMO, RREB1, CXXC4, RPL11, ATF5, KCNK10, RPL3, TBXAS1, PPP2CA, JARID2, NSD1, CNOT10, RRAGD, MCM9, CD86, HOXA4, ZNF217, MAPK3, NOTCH2, ADCY2, LITAF, TYK2, BMAL1, SP110, EXTL2, RCOR1, RPS6KB1, SERTAD2, ARHGAP18, DNM2, STAT1, IFI30, IRF8, ARHGAP9, SLC1A3, NPEPPS, ZBTB38, TEC, IL12A, FAM170A, MAF, ETS2, IFNAR2, LIF, PDE4B, LPIN1, RPL34, RARA, ALK, CD200, QRFPR, MYC, PLEC, ZFP36L2, SGK1, ZNF438, APLF, ZNF281, ZMIZ1, MAPK10, BCLAF1, MAD1L1, CD9
